Source: Rummagene, which extracts columns of genes from supplementary tables. Genes are given as human symbols even where the study used another organism, and not in the table's order.

Genes (10): C12orf57, C2, C3, C4A, C5, C6, C7, C9, PLAC8, SUPT20H
Column: pone.0237121.s002.xlsx-data_control_dogs-ID
Caption: (XLSX)  Click here for additional data file

Paper: PMC7703878
